Source: Rummagene, which extracts columns of genes from supplementary tables. Genes are given as human symbols even where the study used another organism, and not in the table's order.

Genes (5): AQP3 FADS2 GAPDH GYG2 SNCA
Column: 12957_2025_4146_MOESM1_ESM.xlsx-Table_S1-Table_S1_The_sequences_of_primers_used_in_this_study

Genes (140): AAK1 ADRM1 AHNAK AIFM2 AJM1 AP3B1 ARHGAP32 ATF7IP BCORL1 BICRA BPIFB2 BPTF CAPNS1 CCNL1 CCP110 CDC42BPG CDK13 CIC CLUH CNOT1 COQ8B CTTN CYFIP1 DBN1 DIP2C DNAH1 DSCAM EEF1A2 EIF4G2 EMSY EP400 EPB41L1 EPPK1 EPS15L1 ETAA1 EXD1 EXOC6B FILIP1L FLNA FOXK1 FRMPD4 GIT1 GMEB2 H2AJ HCFC1 HSPB1 HSPH1 ITGA2 ITGB1 ITPR2 JMJD1C JRKL KDM3B KDM4B KNDC1 KRT18 KRT8 LAMA3 LIN54 LRRC14B LRTM3 MGA MOCS1 MYO6 MZT2B NAV3 NCAPD2 NCOR1 NCOR2 NELFA NFIA NOTCH2 NPM1 NUP133 NUP153 NUP214 NUP35 PABPC4 PAXIP1 PCLO PCYT1B PHACTR4 PHF21A PHGDH PICALM PKP3 PLA2G6 PLEKHG2 PLIN3 PLXNC1 POGLUT3 PPA1 PPIP5K2 PPP1R12A PRRC2C PSAP PSMA8 PTMA RABEPK RAPH1 RBM12 RBM27 RBMS2 RC3H2 RNASET2 RUSC2 RYR2 SAP30BP SDCBP2 SEC16A SEC24A SIX4 SMTN SON SPEN SREBF2 SSR1 STAU2 TENM4 TJP1 TNRC6A TRAK2 TROAP TTN UBAP2 UBAP2L UBQLN2 UGGT2 USO1 VCL VEZF1 VPS13C WNK1 ZC3H13 ZFAT ZFP37 ZFR ZFYVE16 ZNF281 ZNF792
Column: 12957_2025_4146_MOESM1_ESM.xlsx-Table_S2-Unnamed_8

Genes (330): ABTB3 ACP2 ADAM10 ADAM17 ADCY10 ADGRE2 ADGRG6 ADGRL2 ALCAM ALDOA AMDHD2 ANGPTL4 ANO6 ANPEP APMAP ARHGEF11 ARSB ASAH1 ASPH ATG9A ATP1B1 ATP1B3 ATP6AP1 ATXN3 AXL B3GNT2 BCAM BLTP1 BPNT2 BRCA2 BSG BTD CACNA2D1 CACYBP CADM1 CALU CCDC18 CCNL2 CD109 CD40 CD44 CD46 CD47 CD59 CD63 CD69 CD70 CD82 CDCP1 CDH2 CEACAM1 CELSR1 CEMIP2 CENPF CEP152 CERS2 CERS6 CFAP221 CFAP43 CFAP47 CHST12 CHTF8 CIMAP3 CLPP CLPTM1 CLU CNNM2 CNNM3 CNNM4 CNPY3 COL12A1 COL16A1 COL18A1 COL7A1 COLGALT1 CPD CPM CRELD2 CTSA CTSB CTSC CTSD CTSL DNASE2 DPRX DSG2 ECE1 EEF1A1 EGFR EIF2AK4 EMB EMC1 EMP3 ENO1 EPHB4 ERAP2 ERCC2 ERGIC2 ERICH3 ERO1A ERO1B EYS FAM234A FAS FEZ1 FGFR1 FHOD1 FKBP7 FLNA FOXRED2 FSTL1 FSTL3 GALNT10 GBA1 GCC2 GGT1 GINM1 GLA GLB1 GLG1 GLMP GNPTG GOLM1 GPC1 GPR107 GRN GXYLT1 HEG1 HERC1 HEXA HEXB HGSNAT HLA-A HLA-C HS2ST1 HSP90B1 HSPG2 HYOU1 IDS IGDCC3 IGSF3 IKBIP IL13RA1 IL6ST INSR IQGAP1 ITGA2 ITGA6 ITGAV ITGB1 ITGB5 ITGBL1 JAG1 JAK1 JPT1 KATNBL1 KIAA0319L KLHL15 L1CAM LAMA5 LAMB1 LAMC1 LAMP1 LAMP2 LAMP3 LDLR LIPA LMAN2 LRP1 LRP5 LRRC63 LTBP1 LUC7L M6PR MAN1A1 MAN2A1 MAP3K6 MEIOSIN MIA3 MICA MICB MPZL1 MRC2 MSANTD3-TMEFF1 MSN MT-CO1 NCEH1 NCOR2 NECTIN1 NEU1 NLRP11 NOMO1 NPTN NRBF2 NT5E NUCB1 NUDCD2 NUP210 OPRM1 OR2T6 OS9 OSMR OSTM1 P3H2 P3H4 P4HA1 P4HA2 P4HTM PARK7 PARPBP PCDHA12 PCYOX1 PDIA3 PEG3 PFDN2 PIGT PIWIL1 PKP2 PLA2G15 PLBD1 PLBD2 PLOD2 PLXNB1 PLXNB2 POFUT1 POFUT2 POGLUT3 PON2 POTED PPIC PPP6R1 PPT1 PRAMEF18 PRSS23 PSIP1 PTBP3 PTPN14 PTPRJ PTTG1IP RCN1 RPS14 RTKN2 RYR1 SAA4 SALL3 SCARB2 SCRIB SDK1 SEL1L SEMA3C SEMA4B SEMA7A SERPINI1 SEZ6L2 SIAE SIDT2 SIL1 SIRPB1 SLC15A4 SLC23A2 SLC29A1 SLC2A1 SLC39A14 SLC39A6 SLC3A2 SLC44A1 SLC44A2 SLC6A3 SLC7A1 SLC9A7 SLC9C1 SMARCA4 SMPD1 SORCS2 SORL1 SPEN SPINT2 SPPL2A SSR1 SSR2 STIM1 STT3A STT3B SUMF1 SUN2 SUSD2 SYNE1 SYPL1 TCHH TCP11 TEX11 TFG TFRC TGIF2LX TGOLN2 TLN1 TLR7 TM2D1 TM2D3 TM9SF3 TMED4 TMEM106B TMEM106C TMEM181 TMEM245 TMEM43 TMOD3 TMPRSS11F TMX3 TNFRSF11A TOR1AIP1 TOR1B TPBG TSNAXIP1 TSPAN13 TSPAN15 TSPAN3 TWSG1 TXNDC15 TXNRD1 U2SURP UBR5 VASN VIM WHAMM WNT11 YTHDF1 ZNF132 ZNF518A ZNF780A
Column: 12957_2025_4146_MOESM1_ESM.xlsx-Table_S3-Unnamed_2

Paper: PMC12797901
